Paper: PMC3041929
Gene lists read by software from the paper's tables and supplementary files (Rummagene). Names were converted to human gene symbols, whatever the organism studied; row order is not kept.

Column: cmi0013-0198.nxml--Unnamed_0
Caption: an E-selectin (CD62E) inducible expression upon TNF stimulation, as shown in Fig. 1 and **Table 1**  Flow cytometric phenotyping of ECCM under resting and activated conditionsCDIgG1CD31CD36CD40CD51CD54CD61CD62ECD106CD146
Genes (9): MCAM, ITGAV, VCAM1, SELE, CD40, ITGB3, PECAM1, CD36, ICAM1
